Source: Rummagene, which extracts columns of genes from supplementary tables. Genes are given as human symbols even where the study used another organism, and not in the table's order.

Genes (5): BRD4, G3BP1, HMGB2, KMT2A, PTBP1
Column: 12943_2024_Article_1973.nxml-Table_1-SASP_regulators

Paper: PMC10983694
